Source: Rummagene, which extracts columns of genes from supplementary tables. Genes are given as human symbols even where the study used another organism, and not in the table's order.

Genes (5): ARAP2, ASGR2, EDA2R, SOCS3, STAB1
Column: BSR-2022-2552_supp.pdf-3-Gene_name
Caption: Supplementary Figure S1 and Tables S1-S7  Click here for additional data file

Genes (16): ADGRG7, CES1, CLC, EGR1, EGR2, FGFBP2, FOLR3, HBEGF, IFITM3, IL1R2, LILRA3, MS4A4A, SERPINB10, TMEM176A, TMEM176B, TNFAIP6
Column: BSR-2022-2552_supp.pdf-4-CD160
Caption: Supplementary Figure S1 and Tables S1-S7  Click here for additional data file

Genes (12): BCL2A1, CSTA, CYP1B1, DYSF, ECHDC3, FOS, IGF2R, NQO2, PYGL, SAP30, SDCBP, SLC37A3
Column: BSR-2022-2552_supp.pdf-7-TPST1
Caption: Supplementary Figure S1 and Tables S1-S7  Click here for additional data file

Paper: PMC10329185
